Gene lists read by software from the paper's tables and supplementary files (Rummagene). Names were converted to human gene symbols, whatever the organism studied; row order is not kept.

Genes (6): HTR4, HTR7, HTR5A, HTR3A, HTR3B, HTR6
Column: 41467_2024_53545_MOESM1_ESM.pdf-8-Unnamed_1

Paper: PMC11511829
